Paper: PMC13491373
Gene lists read by software from the paper's tables and supplementary files (Rummagene). Names were converted to human gene symbols, whatever the organism studied; row order is not kept.

Column: ADVS-9999-e77249-s002.xlsx-P1_pre-chemo-HUGO_SYMBOL; ADVS-13-e77249-s002.xlsx-P1_pre-chemo-HUGO_SYMBOL
Genes (20): UBR5, TTC7A, ADAMTS12, CHMP4C, SLC12A6, GPNMB, ZFYVE21, ADGRB1, FLRT2, PRKCB, ZNF124, REEP4, ABRAXAS2, BOD1L1, GATA6, MYO5B, CELSR2, RIN2, SEMA6D, ATG2A

Column: ADVS-9999-e77249-s002.xlsx-P1_post-chemo-HUGO_SYMBOL; ADVS-13-e77249-s002.xlsx-P1_post-chemo-HUGO_SYMBOL
Genes (10): FCN1, UBR5, FSCN3, SRGAP3, SLC12A6, CREB3L3, PDE1C, FRS2, MTMR4, TSPYL4

Column: ADVS-9999-e77249-s002.xlsx-P2_pre-chemo-HUGO_SYMBOL; ADVS-13-e77249-s002.xlsx-P2_pre-chemo-HUGO_SYMBOL
Genes (15): ZSCAN4, CDH23, DNAJC30, MLH3, RPAP1, PRRC2B, EDNRA, SERPINA3, OR1D2, COL4A2, HHIPL2, PXDNL, SIL1, UBR5, EMC9

Column: ADVS-9999-e77249-s002.xlsx-P2_post-chemo-HUGO_SYMBOL; ADVS-13-e77249-s002.xlsx-P2_post-chemo-HUGO_SYMBOL
Genes (23): ARHGEF35, HHIPL2, SPTBN4, ACO2, ZSCAN4, ZNF530, KCNA1, GDF10, MLH3, KCNS3, KMT2D, CDH23, DUS3L, PXDNL, MUC3A, KRT75, NUP50, PGBD1, TLR7, NCOA1, SYT4, EDNRA, CD93

Column: ADVS-9999-e77249-s002.xlsx-P3_pre-chemo-HUGO_SYMBOL; ADVS-13-e77249-s002.xlsx-P3_pre-chemo-HUGO_SYMBOL
Genes (29): MISP, KLB, HOXC5, VWA2, TUBGCP6, MMP16, PTPRF, RTN4, FAM120C, SMG1, TKFC, CCDC88B, KRTAP10-3, ROM1, PCDHA13, FBXW9, TRIM67, STK10, MORF4L1, MIDN, LRTM3, PLEKHB2, HMCN1, KIF16B, PRR14L, VPS9D1, ZP1, TRAF4, CNIH3

Column: ADVS-9999-e77249-s002.xlsx-P3_post-chemo-HUGO_SYMBOL; ADVS-13-e77249-s002.xlsx-P3_post-chemo-HUGO_SYMBOL
Genes (28): KCNJ4, MAPK8IP3, VWA2, DMBT1, SLC25A25, DNAH2, HMCN1, BICDL2, MYC, MAGEC1, KIF4A, REG3G, DHH, NEBL, BCOR, ERICH3, UNC13A, PLEKHB2, FIBCD1, TBL3, ADCY6, SH3RF3, RNF139, ATG2A, PCDHA13, TSPOAP1, FERMT1, GPR12

Column: ADVS-9999-e77249-s002.xlsx-P4_pre-chemo-HUGO_SYMBOL; ADVS-13-e77249-s002.xlsx-P4_pre-chemo-HUGO_SYMBOL
Genes (10): GDF5, UGT1A6, GREB1, SLC38A12, MACF1, NFE2L1, PLVAP, GPAA1, RTL9, FEV

Column: ADVS-9999-e77249-s002.xlsx-P4_post-chemo-HUGO_SYMBOL; ADVS-13-e77249-s002.xlsx-P4_post-chemo-HUGO_SYMBOL
Genes (32): USP39, KRT72, ARL2, BMP7, PRKCH, MUC5B, PRPF31, CUZD1, SIPA1L2, GON4L, AQR, NKD1, DCDC2C, EPHA2, CYP2A6, GPAA1, ACP6, WDR62, CDR2, NEB, CCDC175, ZNF281, PIK3CA, ACIN1, SHC3, RPLP0, MRGPRG, KIF4B, CCDC9, EFNA1, SRRM2, PPIP5K1

Column: ADVS-9999-e77249-s002.xlsx-P5_pre-chemo-HUGO_SYMBOL; ADVS-13-e77249-s002.xlsx-P5_pre-chemo-HUGO_SYMBOL
Genes (31): SLC6A5, AGAP9, KANK1, FAT4, GABRQ, ZNF683, RAB24, RBM47, STAP1, NPIPB11, SETD7, SECISBP2, OR10K2, SP5, EPPK1, CHGB, PRELID2, ZNF276, OR2A12, SIPA1L2, USP26, SPATA2L, MYT1L, NELL1, FN1, CSNK1G1, MOS, SMAD4, GON4L, INA, H2BC26

Column: ADVS-9999-e77249-s002.xlsx-P5_post-chemo-HUGO_SYMBOL; ADVS-13-e77249-s002.xlsx-P5_post-chemo-HUGO_SYMBOL
Genes (26): NELL1, OR2A12, PCDHGC3, USP26, SMAD4, FMN2, RBM47, DEGS1, ZNF785, INA, MOS, STAP1, KANK1, AARS1, SPATA2L, CSNK1G1, SP5, AGRN, SH3RF1, NUFIP1, ZNF683, RAB24, SAMD9, MYT1L, PRELID2, CHEK1

Column: ADVS-9999-e77249-s002.xlsx-P6_pre-chemo-HUGO_SYMBOL; ADVS-13-e77249-s002.xlsx-P6_pre-chemo-HUGO_SYMBOL
Genes (19): OR4C6, ERBB2, MAGEL2, VRTN, SIPA1L2, PTPDC1, CHD5, TMEM151A, TRAPPC12, FAM47B, USP9X, WDR89, FOXM1, FAT1, LRP2, ADAMTS6, ARHGEF16, APOBEC3C, AK3

Column: ADVS-9999-e77249-s002.xlsx-P6_post-chemo-HUGO_SYMBOL; ADVS-13-e77249-s002.xlsx-P6_post-chemo-HUGO_SYMBOL
Genes (12): PRM2, C2CD3, ERBB2, CPD, AHNAK, HRNR, IDS, FLT3, EXTL1, OR52B6, CCNB3, USP34

Column: ADVS-9999-e77249-s002.xlsx-P7_pre-chemo-HUGO_SYMBOL; ADVS-13-e77249-s002.xlsx-P7_pre-chemo-HUGO_SYMBOL
Genes (37): F2RL1, FER1L5, POGLUT3, TRIM54, PCDHGC4, PIK3CA, LAMA5, CEACAM16, TRPC7, CCN5, PGBD4, MYO1A, PADI3, SYNM, ZSCAN21, IFT140, ADCY9, TDRD6, AKAP6, SEPTIN11, NEK2, LEPR, SIX2, PPARGC1A, CEP112, NAALADL2, SF3B1, KATNAL1, LRRN1, EPHB3, CENPP, MUC3A, ELOVL7, ATM, DPYSL4, PRDM4, TRIM4

Column: ADVS-9999-e77249-s002.xlsx-P7_post-chemo-HUGO_SYMBOL; ADVS-13-e77249-s002.xlsx-P7_post-chemo-HUGO_SYMBOL
Genes (43): PIK3CA, IGHMBP2, ZSCAN21, TEX2, CACNA1B, PTCH1, IFNA16, C6, GDNF, CENPP, PIKFYVE, ATM, PCDHGC4, LRRN1, GNPTAB, PODXL, SFMBT1, VPS18, SRP72, KATNAL1, EIF2B1, MSX1, ADCY9, KCTD14, EPHA8, ADAMTS9, SMG9, BMPR1B, MUC5B, CAMK4, DPYSL4, OR10X1, CCN5, BSCL2, PLEKHH2, IGSF11, AMFR, HSPA5, ARHGEF17, MUC3A, TNFAIP3, CD2BP2, NBPF12

Column: ADVS-9999-e77249-s002.xlsx-P8_pre-chemo-HUGO_SYMBOL; ADVS-13-e77249-s002.xlsx-P8_pre-chemo-HUGO_SYMBOL
Genes (19): EPOR, USP32, UBR2, PLEKHH2, CR1, DCTN1, SPACA1, SYNDIG1, NCK2, NUDT16L1, MUC2, CENPB, USP35, CGN, EHD1, HNRNPUL1, HABP2, NBEAL2, ZNF560

Column: ADVS-9999-e77249-s002.xlsx-P8_post-chemo-HUGO_SYMBOL; ADVS-13-e77249-s002.xlsx-P8_post-chemo-HUGO_SYMBOL
Genes (25): SLC66A3, CXCR6, SEMA6B, FTSJ3, PCLO, EHD1, LRP1, ZKSCAN8, ASTN1, OR5M1, CR1, DLX1, LY6D, OR10V1, PLEKHH2, RAB3D, CAPN8, FOXK2, GTSE1, GPRC6A, LAMB1, SPACA1, KIF1C, USP6, SAA2
